Paper: PMC6814289
Gene lists read by software from the paper's tables and supplementary files (Rummagene). Names were converted to human gene symbols, whatever the organism studied; row order is not kept.

Column: v1.xml-Table_1-Gene
Genes (10): FASN GNAO1 HDAC4 KCNB1 KIF1A PNMA8A PPP3CA SLC35A2 STXBP1 TBL1XR1
